Source: Rummagene, which extracts columns of genes from supplementary tables. Genes are given as human symbols even where the study used another organism, and not in the table's order.

Genes (57): MUC6 PDCD11 ZNF518B MED31 CLMN SORBS2 NFATC3 HTATSF1 MRPL30 RASAL1 RAB38 IGBP1 EPHA10 GRPR MDN1 TCOF1 TMEM51 TBC1D25 CCNB2 CHRNB1 GRPEL2 RIBC2 MSH3 RAD51 OTUD4 AHNAK2 ACBD4 COL27A1 BBS7 PASK MYO10 TNRC18 ATP11A ILDR1 SLITRK6 GGA1 DAPK1 LMNB2 ACER3 KIF26B TOP3B WNK1 FZD3 DYNC2I1 NUAK1 PLCE1 SULT1A2 PCDHB5 ZIM2 NFE2 MUC20 NYNRIN PHLDB1 NBPF3 ABCA7 SH3RF1 ZNF676
Column: 41598_2017_Article_8416.nxml--Gene
Caption: The non-CGC somatic mutations with strong overexpression of the mutation-bearing allele (VAF{tRNA} = **1**)  SOM-E mutations in non-GCG genes: location within transcription and splicing factor recognizable motifsTMEM51NBPF3EPHA10KIF26BILDR1MUC20ZNF518BBBS7OTUD4SH3RF1SORBS2MYO10MSH3PCDHB5GRPEL2TCOF1MDN1TNRC18WDR60FZD3DAPK1COL27A1PLCE1PDCD11MUC6ACER3RAB38PHLDB1WNK1NFE2NUAK1RASAL1SLITRK6ATP11ANYNRINCLMNAHNAK2RAD51CCNB2SULT1A2NFATC3MED31CHRNB1ACBD4ABCA7LMNB2ZNF676ZIM2MRPL30PASKTOP3BGGA1RIBC2GRPRTBC1D25IGBP1HTATSF1

Genes (961): RPS29 PEX2 AVPI1 HSPA13 MCM3AP MXRA5 MPC2 CRACD WDR55 PCDHB7 SBF1 EHD1 HSD3B7 SLC39A1 ATP10A FBXO5 EFTUD2 CYRIB SLC9D1 TSC22D3 MEF2C DCK PXDN TPM4 MRPS31 DTX2 TSHZ2 TARS1 GIT1 SLC25A36 MUC20 ZNF407 DCUN1D4 NFX1 KLHL27 NUP155 GPM6B DIDO1 PTPRU ARB2A ZC4H2 LMNB2 ZBTB22 RBBP6 TGS1 RERE DUS1L SLC20A2 TRIP10 CCDC112 IGBP1 POLD1 TPSB2 ARAF CRYBG3 VPS41 BTN3A2 PSPC1 MDP1 TYW2 NFYC NUB1 CHKB PDHA1 MBD5 PCSK7 MBD1 MED12 FRS3 LANCL1 PRMT5 PLOD2 DZANK1 ALMS1 RPA3 KIAA0753 ARHGAP17 MSH3 SPP1 FMO2 TP53 FANCD2 ADAMTS2 PES1 ZNF484 SAMD4B TJP3 SLC2A9 CRIM1 AGO4 TNFRSF19 FCGR3A SWAP70 EIF1AX TCF20 ZNF672 BAZ1A MOSPD3 BMP8B RFX1 NACC1 EFCAB11 ULK2 NINL AQP7 DOT1L ZNF609 LRP1 RABGGTA MLX CLIP1 CCNA2 N4BP2 CCDC74A ATP5MK FLNB NSD2 SYNE2 MTMR4 FAM171A1 BRD9 MLXIP HILPDA PDCD11 LMLN PNRC1 PPFIA3 IL6ST LASP1 DYNC2I1 PSMD11 NOXO1 SLIT3 MTHFSD PNRC2 FOLH1 COL27A1 LIMS1 NUAK1 KLHL25 ZNF180 RTL8A CCDC82 ST7 PHLDB1 NYNRIN SRGAP1 TDRD7 MAGOH PROM2 USP11 TNRC18 STK17B TRAK1 KIF26B KLHL36 INTS8 CDC14A SF3B1 ALG5 NTPCR RIBC2 AK2 ADA2 ADAM12 AMDHD2 LARP7 PDGFRA ZPR1 HTATSF1 ATP9B CHTF18 BBS5 PDPK1 SNRK ZNF181 AFF3 FOXM1 MPP3 HADHB GALNT11 EEF1A2 CYTIP CEP72 ENTPD2 PRKD2 SORD RNPS1 KL MTRF1 FARP2 RAB30 NDST1 ZNF77 NCAPD2 MAP2K4 HEATR5B ARHGEF1 SH3RF1 RHPN2 LNP1 DIS3L2 ETAA1 GGT1 TOR1AIP2 ZZEF1 ATG5 USP3 CACNA1C SRPRA EIF3K FAM86B1 FOXK1 ZNF785 FNDC1 ABCC4 PARP3 SLC40A1 TMCO6 LAMA2 OPLAH TNXB MALSU1 RETSAT LIN54 IGHMBP2 ALKBH3 RTN4RL1 WWTR1 KMT5B SETX C3 DNAJC7 GUCY1A1 KBTBD2 NPIPB15 UBP1 GAR1 HLA-DQA1 GSK3A GGT5 ENPEP HDX ZNF595 ARMC10 CDC5L TRMT10B UBB ADAMTS9 LRRC42 TBC1D23 SYNPO2 MNAT1 CHD6 NID1 ERN1 NOL10 MMAA PLEKHG4 NFE2 FGFR1 SLC2A11 ARHGAP22 FCHSD1 MEX3C PCDHB5 MYO5A MRPL30 PACSIN2 BPTF BMPER ANKMY1 SEC22A TBC1D25 PLA2G6 SHKBP1 SOX9 MT1M CUL5 PHF8 ARID1A CAMSAP3 CCNB2 UACA ITGB4 TCP11L1 MARF1 FAT1 MAP2K3 DLC1 IRF1 LILRB3 CPXM2 HSPG2 NADK2 MDN1 GPRIN2 PALLD GON7 GLS CENPL CDK5RAP1 DDX17 IL32 DHRSX POMC PHLDB2 YES1 GFPT2 GEMIN2 HS6ST1 SOCS6 MRTFB MIA3 CLCNKB INSIG2 NRP2 DAB2IP SMARCA4 MED13 HLA-DQB1 GSE1 WDFY4 OVGP1 MYO9B KIF22 NFATC3 SLITRK6 CD46 GAPDH LRG1 RAD51 USP38 COL18A1 HCAR2 PLPBP AMBRA1 OTUD4 CCDC12 HUS1 CALM1 CFH SORBS2 EVPL RGS2 ZMPSTE24 EIF2B3 FAT2 ASXL2 BAZ2A TADA2B WWC2 FURIN SLC43A1 NES SF3B5 ZC3HC1 GINM1 ELN IL11RA SSH3 ITGB2 PCDHB16 PIK3CA VSIG4 LETM1 HPCAL1 ARHGAP42 SPTLC2 CROCC PLIN4 MANBA HIVEP2 PURA BOLA2 FBXL7 ERBB3 PCGF5 P3H3 NDUFV1 STAMBPL1 GLI3 HECTD1 RRP12 HCAR1 PDPR NOMO3 SLC66A1 GLMN MAVS FCGBP PIGS ADSL AUTS2 PMS1 ZNF780B TSC1 CLEC16A ARHGAP23 RBM27 MEN1 SUSD2 LYSMD3 SLC16A6 HAUS7 TRIM28 ODF2 PTPN23 IPO13 APEX2 SLC52A3 WAS ZNF341 ATP6V1A DDX11 BCR MAPK8IP3 CC2D1A POGK NUDT22 RANGAP1 RNF40 MST1 OBP2B KAT6B SLTM OSBPL11 ACOX1 NR3C1 POLQ BIRC6 CEP162 IRAK1BP1 PTBP3 PTPN4 NDN CEP89 TSLIG3A RAD51C SLC12A7 TFCP2 TMEM63C DDX55 SNRNP200 PSEN2 ST6GALNAC6 RHBDL2 RGL2 LPCAT1 STX11 ZSCAN16 EXOC3 STAT5B PER3 MAN2B1 TMEM51 ATRX ZFP28 ATOSB ARGLU1 PLEKHG6 TAX1BP1 ARHGAP21 NUDT12 RAPH1 SPATS2 CBFB MAGI1 SHROOM2 ADGRE5 SPRED1 RRP7A HDAC3 PLXNB3 FCGR2A ZBTB40 RPAP1 MICAL3 CD14 ABHD11 COBL ABCC8 SPON1 PAICS TPX2 EVC JOSD1 CMYA5 KMT2B HCLS1 C3AR1 SPIN1 TMEM38B CEP41 NUPR1 TNRC6A ABL1 PLCE1 AMER1 PDRG1 LPIN1 ZNF675 NEO1 ROBO3 CDH1 NOA1 TACC3 ZNF778 USPL1 KREMEN1 APOBR ZNF333 GANC TBCK RPF2 CBX3 VAMP2 RASL11B APLP1 ZNF853 PPARGC1B ZBTB44 ACAP3 ASL EPPK1 PRMT1 MAN2B2 ERCC1 MUS81 NIPBL POFUT2 HLA-DQB2 H1-2 NFKB1 ACCS RPS6KA2 ELMOD2 EIF4G1 STAU1 PLEKHM1 PDCD6IP GART RAP1GAP TAF1 ELK1 GRB14 GTPBP3 RLF GOLM2 POM121 NBPF3 ZNF676 ARHGAP30 BCAR3 HERC2 ATG2B LPIN3 MACF1 TRIM5 ZNF592 DHRS4L2 PCDH7 SMARCD3 SF3B3 KMT2D CASKIN2 NSD1 SPINDOC HPS4 ZNF493 HFE HECTD3 TBC1D24 FAM114A1 ATF7IP RPL10 COA7 PRKRA FIBIN USP42 ZNF585B SULT1A2 BSCL2 TOE1 FAM161A RFNG LTV1 PJA1 KCTD18 PI4K2A BHMT2 STXBP2 EHMT1 DBR1 FGFR2 SH2B1 WNK1 MAML2 CTNNAL1 IPO5 ZNF438 RNF32 PDE9A USP48 PIK3R5 C1D SSBP3 ZFPL1 AARS1 SRP14 TCEA1 CILP MAZ ZSCAN2 CENPI RIN3 C1orf52 HRCT1 ZC3H13 CNTN4 STAM ZNF283 DLG1 FAXC LAMTOR2 GALT EFR3A FGD2 MRPL35 SHANK2 ETNK1 DNM2 CSNK2A1 EPHA10 AHNAK2 MITF NEURL4 MET PPP2R2A TCF7L2 PUS1 PTPRF MAP3K5 GOPC AKAP1 AP3S1 GPAT2 ZNF48 ALDH3B2 UBR3 NBAS TMEM39B EEF2K CD7 CABIN1 SPTAN1 DUSP22 ZNF816 NSUN5 ACVR2A SACM1L OSCP1 PLCB3 PELP1 ZDHHC23 OGFRL1 DGCR2 ABCE1 GRHL3 IGSF3 ZNF384 CCDC125 BCAS1 CORO1C WDCP MPHOSPH10 CBR4 ATP11A IFI16 L2HGDH SLC39A4 PTTG1 FAAH2 KIF1C JADE2 MTREX ZNF525 SNRPA1 EEF1A1 ELAPOR2 EOLA2 NUMBL PRRG2 MAPK8 CCNT1 DDB2 MAN1A2 SP140L SLC2A3 RAP2B TUBGCP3 ZNF577 SPDYE6 MAGI3 LTBP2 CPSF3 ACAD9 PROSER1 SASH1 SNX7 QSOX2 COL3A1 FZD3 MAPK3 GPRASP1 ZNF518B CPZ KPNA3 THOC3 STAM2 ICE2 PTK2 SERTAD3 TRPV2 ADORA2A UBL3 GGT6 SIK2 MARS2 CAMSAP1 AHDC1 PRPF38B DPAGT1 ARVCF COXFA4L3 LRBA CBX8 ZGPAT RALGAPA2 SOS2 C1QTNF6 CAPN2 KMT2C GRPR CEP170B AKAP8L NAV2 CMTR2 ZNF100 KIAA1586 SLC41A1 ICAM3 DGKZ SEC13 CDK5RAP3 PTCD1 COL22A1 SPPL2A VPS18 FAM120C PAK2 TP53BP1 ILDR1 NBPF9 EIF2D ITGA6 WDR48 RAB38 SMC4 PASK TLCD3A MCUR1 TWSG1 ADAMTS7 TNFRSF21 ARID2 PNMA1 OR51E1 TRIM46 CLEC3B PHF12 SURF6 RPS15 ATXN1L CLMN KMT2A OGA OXSM TCP11L2 UBQLN4 CASP8 GPRC5B WARS2 DYNC2H1 INHBA ZIM2 SMPDL3A SEC62 BZW1 FGF2 ARL15 MORC4 CDK12 ZNF469 DAPK1 MTHFD1 TYRO3 GOLGA6L10 BTBD3 ANAPC5 RASGRP2 TERF1 WDFY3 SRRT RASAL1 GGA1 ACER3 NBPF1 MYO1E CHD3 CHRNB1 POP5 IMPDH2 PIGW GRWD1 CRTC2 ACBD4 TYK2 BBS10 TUBGCP6 ZNF669 NGFR PHKA2 ARID1B MLEC TIMM8A VWF HLF TRIM65 NR2F1 SEMA4F TRMT5 BRWD3 GCN1 CYP51A1 ZNF169 TAOK3 FOXO4 OSBPL8 CDKN2D SMG1 ZDHHC16 A2M ORC2 CUX1 GPD2 WASHC1 CD163 TANC1 TRPC4AP ANAPC1 FASN C7 ABCA7 DAAM1 HECW2 SLC16A1 RBM26 CCL14 TLN1 GTPBP1 DHDDS SEC24C TUFM RNF213 ADNP2 RPN1 SLC29A3 CPXM1 CD63 TXNRD2 MICA YEATS4 SCFD2 ZNF841 HECTD4 UBR2 CDK11A OCEL1 MST1R KDM5C PKN2 MYO10 CSPG4 SMYD5 NBR1 COX10 DOCK1 ZNF282 SLCO4A1 HECA MED31 THOC5 COBLL1 SCRIB DAAM2 MTOR TASOR DCHS1 BBS7 KHK PLEKHA8 MGMT PRDX4 JAML NADSYN1 OBSCN ELAC2 CREB3L2 XPO1 SLC35E2B MMD TEDC1 MLPH RASA3 BAP1 CIB1 NHLRC1 MUC6 ZXDC RPSA2 ZNF91 SYNJ2BP GRPEL2 TSHZ3 PCP2 PGAP6 URGCP RHCG ORC3 SLC38A9 TOP3B RPS6KB2 PBDC1 KIAA1549 PDK2 RIF1 SP1 PLXNB1 KCNK3 PIK3C2B ZNF544 ADO TRIM41 LDB1 ZNF362 TDG CCNH TCOF1 CARMIL1 TRIM32
Column: 41598_2017_8416_MOESM2_ESM.xlsx-S_Table_1_All_variants-S_Table_1_All_analyzed_variants
Caption: A total of **1**  Supplementary Tables 1–5

Genes (68): PCSK7 PDGFRA ATRX KDM5C ABL1 BCR AMER1 MYO5A MITF RPL10 TCF7L2 ARID2 FOXO4 DDB2 RPN1 FANCD2 CDH1 IL6ST KMT2A KMT2D ELN KIAA1549 KAT6B STAT5B TP53 CREB3L2 ARID1A FAT1 MET FGFR1 WDCP ACVR2A TPM4 WWTR1 RNF213 TCEA1 PMS1 DNM2 CEP89 ETNK1 BAP1 CBFB FGFR2 GOPC CASP8 MTOR CUX1 MAML2 ZNF384 XPO1 LASP1 PIK3CA SMARCA4 WAS AFF3 TSC1 ARID1B HLF NSD2 CDK12 KMT2C SF3B1 CLIP1 MED12 ERBB3 MEN1 MAP2K4 NSD1
Column: 41598_2017_8416_MOESM2_ESM.xlsx-S_Table_2_CGC_variants-S_Table_2_Variants_in_CGC_genes
Caption: A total of **1**  Supplementary Tables 1–5

Genes (894): MYO9B ZNF77 MALSU1 ZNF333 ITGB2 NRP2 ZBTB44 MAPK8 URGCP BOLA2 AHNAK2 ERN1 CC2D1A ORC3 ZNF841 NAV2 AMDHD2 SIK2 ZC4H2 TMEM63C KLHL25 GGT6 UACA TFCP2 SF3B3 MT1M PTPN23 GRPR GUCY1A1 SRPRA MNAT1 CRTC2 PLA2G6 POLQ PHLDB2 CPXM1 SPP1 ZNF180 NBR1 RPAP1 BHMT2 TARS1 EFR3A NCAPD2 WDR48 TEDC1 NBPF1 PELP1 CD7 SHKBP1 LIMS1 SEC13 ARHGAP23 ZPR1 BIRC6 LMNB2 MLPH NFYC COBLL1 AK2 WNK1 RGS2 AP3S1 SMYD5 HRCT1 SOS2 SERTAD3 CUL5 PNRC1 ZNF785 ZNF493 SHROOM2 C1orf52 RNF40 SYNE2 MRPS31 POM121 CDC5L CHRNB1 HADHB GLMN TANC1 ADO RAB30 MPHOSPH10 HDX ZNF676 HECA TADA2B TBC1D23 HECW2 SPTLC2 GAR1 NFATC3 PIK3R5 PRRG2 ACOX1 BTBD3 RNPS1 PI4K2A LARP7 MEF2C ARHGAP22 KIF26B NFKB1 KMT2B MANBA FOLH1 ALDH3B2 ZDHHC16 ST7 ZNF816 CEP72 RASAL1 RAP1GAP ODF2 RAB38 OCEL1 USP38 MPC2 PCDHB7 KREMEN1 POFUT2 ZNF853 FAM86B1 RERE TNRC6A SLC40A1 KPNA3 RPS15 HCLS1 PARP3 CASKIN2 NDST1 ZNF100 GGT1 MAPK8IP3 COL3A1 OSBPL11 ARGLU1 ELMOD2 PAK2 VPS18 ICAM3 NFX1 ULK2 ZNF544 DGCR2 PSMD11 ORC2 DLC1 STAM CLCNKB DHRS4L2 GRPEL2 FCHSD1 HSD3B7 MMD TAX1BP1 ARB2A DIS3L2 CACNA1C CAMSAP1 EIF2D FCGBP EVPL GART MUC6 CEP170B COXFA4L3 MAP3K5 ATG5 YES1 MTHFD1 CDC14A GIT1 SPATS2 RNF213 NADK2 RETSAT PTPRU ANKMY1 ZBTB40 ALKBH3 TSHZ2 MAPK3 CIB1 TOE1 N4BP2 CORO1C OR51E1 RANGAP1 MGMT MICAL3 GPD2 SPON1 LPIN1 NOL10 TNFRSF19 TJP3 NYNRIN PTK2 NUB1 GPRC5B INSIG2 UBQLN4 CALM1 MACF1 PDPK1 CCDC112 CD14 MAGI3 OBSCN COA7 NINL TSHZ3 HFE RRP12 GALNT11 ACER3 ARMC10 RBM26 LPIN3 L2HGDH DNAJC7 FCGR3A BZW1 MRPL30 MLXIP TRIM41 ZNF669 OTUD4 SP140L ZC3HC1 USP42 LANCL1 ZNF585B JADE2 PAICS SLC38A9 BBS5 GTPBP1 CLMN DTX2 GSE1 ZSCAN2 MTMR4 TOR1AIP2 SURF6 C1QTNF6 LTV1 SLC66A1 EIF3K INHBA EFCAB11 RASGRP2 SMARCD3 PRDX4 SEC22A SP1 PURA AMBRA1 COL18A1 TSLIG3A ZZEF1 FAXC RFX1 TRIM5 GALT RIBC2 FASN RAD51 JAML CILP PRKD2 HECTD4 PEX2 TCOF1 MBD5 ZNF407 TNRC18 APEX2 MTHFSD WDFY3 HLA-DQB2 DCK UBR3 SLC39A4 CBX3 RPS6KA2 ASL SLC25A36 PPFIA3 USP48 AQP7 JOSD1 OGA DCHS1 CLEC3B DYNC2I1 PDE9A BSCL2 CRACD SLC35E2B NPIPB15 KIF1C GAPDH PALLD MRTFB PNRC2 PHLDB1 TRIM28 CBX8 STAMBPL1 EEF1A2 PHF12 GCN1 NDUFV1 DOT1L HCAR1 ARHGEF1 RALGAPA2 EPPK1 STK17B PRMT5 PLEKHG4 CCNH PLIN4 SULT1A2 SLTM TUBGCP6 DOCK1 BAZ1A SEMA4F KCTD18 CHKB CENPL RBBP6 ALMS1 P3H3 LMLN ZNF438 SLC2A9 DUSP22 ELAPOR2 ADAMTS2 MLX PLPBP MOSPD3 NHLRC1 ZNF778 KIAA0753 DYNC2H1 STXBP2 IRAK1BP1 RTL8A CAMSAP3 CD46 PIGW ZNF484 DAAM2 ITGA6 QSOX2 KIF22 NUAK1 RASA3 SLC16A1 HILPDA TMEM51 PTCD1 ADAMTS9 MAGI1 LNP1 SRGAP1 UBP1 GSK3A GLS NOA1 NID1 SLC20A2 TBCK PLCB3 HERC2 NIPBL MYO10 ACAD9 NFE2 ADGRE5 PDHA1 OSCP1 HPS4 FAM120C ANAPC5 ZBTB22 ARHGAP17 APOBR PDRG1 TRMT10B PPARGC1B NES BTN3A2 MLEC NBPF9 APLP1 TLN1 PCP2 CSPG4 SHANK2 ENTPD2 TCP11L2 MMAA ZNF469 DAB2IP AKAP1 RTN4RL1 NGFR SH3RF1 SUSD2 ERCC1 MAN1A2 WASHC1 FOXM1 FBXO5 PTPRF MDN1 MARS2 ZNF362 SPINDOC ZGPAT ATP11A RNF32 VWF PROM2 TXNRD2 STAM2 CFH VPS41 EOLA2 YEATS4 AARS1 SRRT TWSG1 RIF1 EFTUD2 ABCC4 RAPH1 BRD9 TLCD3A POGK ACAP3 HSPG2 KMT5B NBAS PBDC1 ALG5 SSH3 GGA1 CCDC74A BMP8B BCAR3 ATF7IP ZNF609 PLEKHM1 MAP2K3 CDK5RAP3 GPM6B CCNA2 DZANK1 KHK PASK FNDC1 BBS10 WARS2 AUTS2 CCL14 TRPV2 LILRB3 SLCO4A1 GTPBP3 EHD1 LAMA2 ARVCF ZC3H13 COBL TMEM39B ABCE1 AKAP8L EEF1A1 HUS1 CYP51A1 AVPI1 RASL11B RAP2B LAMTOR2 RPS6KB2 CYRIB DLG1 TNXB TMCO6 CMYA5 ADA2 TCP11L1 MDP1 SMPDL3A PPP2R2A ABCC8 SORD CD163 MORC4 TRIM65 PES1 PCDHB16 FARP2 CCNT1 CHD3 TGS1 HTATSF1 STAU1 IGHMBP2 COX10 ARHGAP30 GPAT2 CCDC82 ICE2 POP5 DDX17 MPP3 CENPI MST1R IMPDH2 NEO1 ABHD11 C3AR1 CRYBG3 FRS3 PCDH7 TERF1 GPRIN2 TRIM46 SLC39A1 EIF4G1 ZSCAN16 SWAP70 ZIM2 TASOR MIA3 PLOD2 SMG1 NACC1 MED31 GRB14 EEF2K BAZ2A ATG2B SEC24C HSPA13 RHBDL2 NADSYN1 FBXL7 BPTF OXSM FLNB PER3 SORBS2 RBM27 HEATR5B SACM1L GFPT2 PLEKHA8 GEMIN2 IPO5 ZNF282 ASXL2 NUDT12 SCRIB RABGGTA NUP155 RPF2 ZMPSTE24 ATP10A DAAM1 POMC RLF ADORA2A AHDC1 EIF2B3 NTPCR KLHL36 ZDHHC23 GPRASP1 CABIN1 INTS8 CMTR2 SCFD2 KLHL27 CDK5RAP1 PDCD6IP RPA3 MARF1 SNRNP200 PJA1 EIF1AX RRP7A COL27A1 TMEM38B MCUR1 ST6GALNAC6 OPLAH LRRC42 MAN2B2 IGSF3 LDB1 TUBGCP3 THOC3 SNX7 FAM161A NDN IGBP1 NOXO1 NR2F1 GLI3 TDG TYRO3 TCF20 SRP14 PIK3C2B ELK1 BMPER PCGF5 FGD2 USP11 ETAA1 NBPF3 MEX3C ZNF341 FAM114A1 PLXNB3 LRP1 SH2B1 HECTD1 IFI16 FIBIN ZNF592 SLC29A3 CAPN2 SPRED1 TRPC4AP PLXNB1 LRBA SPIN1 TDRD7 PDCD11 MAN2B1 CPXM2 ZFPL1 CPSF3 ZNF181 GINM1 SOX9 CSNK2A1 ADSL PLCE1 CBR4 SETX ZNF48 PTTG1 PROSER1 FCGR2A OGFRL1 SLC43A1 ACCS NOMO3 ZNF672 PTPN4 SNRPA1 TUFM RHPN2 ARAF DHRSX PKN2 TBC1D24 ADNP2 HDAC3 TSC22D3 TIMM8A DPAGT1 CDK11A ZXDC CCNB2 SASH1 GGT5 SPPL2A GANC ZNF518B ARHGAP21 TP53BP1 CTNNAL1 SYNJ2BP HLA-DQB1 PDK2 SAMD4B ZFP28 TYK2 SLC52A3 CDKN2D CEP162 LRG1 WDR55 ILDR1 DAPK1 VAMP2 CCDC125 ANAPC1 BCAS1 SF3B5 ADAM12 WWC2 PSPC1 PCDHB5 KIAA1586 SLC9D1 FAM171A1 TRAK1 CHTF18 PSEN2 SOCS6 ATP9B DDX11 ATP5MK DGKZ MST1 ENPEP PDPR ARL15 HPCAL1 LYSMD3 TPX2 ACBD4 PLEKHG6 TRIP10 HS6ST1 SNRK CLEC16A SEC62 SLC2A11 PHKA2 SLC41A1 IPO13 TBC1D25 MTREX THOC5 CARMIL1 ZNF283 SMC4 SBF1 HIVEP2 VSIG4 TACC3 SPTAN1 UBR2 GOLGA6L10 NR3C1 EPHA10 TNFRSF21 FURIN NUMBL IL11RA SPDYE6 UBL3 CPZ KBTBD2 EXOC3 C3 RIN3 MTRF1 C7 SSBP3 PRMT1 MSH3 ZNF595 PRKRA BRWD3 HCAR2 MXRA5 MAZ SLITRK6 IL32 NUPR1 KL CYTIP BBS7 PIGS EHMT1 COL22A1 TRMT5 PTBP3 ITGB4 ATP6V1A KCNK3 EVC PXDN LPCAT1 MRPL35 DCUN1D4 FGF2 RHCG STX11 MCM3AP CD63 CRIM1 USP3 RGL2 H1-2 RPSA2 PGAP6 AGO4 TRIM32 OBP2B ABCA7 TPSB2 FOXK1 GOLM2 TAF1 TYW2 MYO1E PHF8 A2M ATOSB RPS29 HLA-DQA1 C1D MUC20 HAUS7 DDX55 RAD51C MBD1 PUS1 ZNF169 SYNPO2 SLIT3 OSBPL8 ZNF91 MUS81 ARHGAP42 CHD6 HECTD3 GON7 SLC16A6 MICA UBB SLC12A7 MAGOH TAOK3 FAAH2 DBR1 PRPF38B NEURL4 LIN54 DIDO1 POLD1 PNMA1 PACSIN2 CEP41 LTBP2 MED13 ZNF780B CROCC MAVS ZNF675 USPL1 CCDC12 OVGP1 ADAMTS7 WDFY4 FAT2 ROBO3 IRF1 NSUN5 GRHL3 NUDT22 DHDDS ZNF577 LETM1 DUS1L ATXN1L FMO2 ZNF525 GRWD1 ELAC2 RFNG FZD3 SLC2A3 CNTN4 TOP3B
Column: 41598_2017_8416_MOESM2_ESM.xlsx-S_Table_3_Non-CGC_variants-S_Table_3_Variants_in_non-CGC_genes
Caption: A total of **1**  Supplementary Tables 1–5

Paper: PMC5557904
